Paper: PMC12425925
Gene lists read by software from the paper's tables and supplementary files (Rummagene). Names were converted to human gene symbols, whatever the organism studied; row order is not kept.

Column: fimmu-16-1600364.nxml-Table_1-Gene
Genes (62): ARID3A, BTNL2, CCDC88B, CD226, CD58, CD80, CFAP263, CLEC16A, DENND1B, DNMT3A, DPEP3, ELMO1, FCRL3, GAK, HLA-DPA1, HLA-DPB1, HLA-DQA1, HLA-DQB1, HLA-DRA, HLA-DRB1, IKZF3, IL12A, IL12RB2, IL16, IL18RAP, IL21, IL21R, IL7R, INAVA, IRF7, IRF8, ITGB8, LBH, MANBA, MAPT, NAB1, NFKB1, PAM, PLCL2, POU2AF1, PRKCB, PTPN2, RAD51B, RARB, RIN3, SPIB, STAT4, SYNGR1, TET2, TMEM163, TNFAIP2, TNFAIP3, TNFRSF1A, TNFSF11, TNFSF14, TNFSF15, TNFSF8, TRIM14, TYK2, WDFY4, ZC3HAV1L, ZPBP2

Column: fimmu-16-1600364.nxml-Table_3-Gene
Genes (9): AKAP11, CLDN14, CTLA4, IKZF3, IL10, IL12RB2, MAPT, STAT4, VDR

Column: DataSheet1.pdf-4-Unnamed_2
Genes (11): CD58, DENND1B, DNMT3A, FCRL3, ID2, IL12RB2, INAVA, LBH, MMEL1, TMEM163, TNFSF14

Column: DataSheet1.pdf-5-NAB1
Genes (11): ARHGAP31, CD28, CD80, CTLA4, IL12A, IL18RAP, NAB1, PLCL2, RARB, STAT4, TIMMDC1

Column: DataSheet1.pdf-6-IL12A
Genes (10): ARL14, GAK, IL12A, IL21, IL7R, MANBA, NFKB1, PCDH7, TET2, TRPC3

Column: DataSheet1.pdf-7-IL7R
Genes (14): CCDC88B, ELMO1, IL7R, IRF7, ITGB8, NOTCH1, PAM, RNF145, RPS6KA4, TNFSF15, TNFSF8, TRIM14, WDFY4, ZC3HAV1L

Column: DataSheet1.pdf-8-CCDC88B
Genes (10): ATXN2, DDX6, NALF1, NFKB1, POU2AF1, RAD51B, RIN3, TNFAIP2, TNFRSF1A, TNFSF11

Column: DataSheet1.pdf-9-EXOC3L4
Genes (11): CFAP263, CLEC16A, DPEP3, IKZF3, IL16, IL21R, IRF8, ORMDL3, PRKCB, RMI2, ZPBP2

Column: DataSheet1.pdf-10-ORMDL3
Genes (15): ARID3A, CCDC68, CD226, GSDMB, HLA-DQB1, HLA-DRA, HLA-DRB1, MAPT, PTPN2, SLC52A3, SPIB, SYNGR1, TAB1, TYK2, ZPBP2

Column: DataSheet1.pdf-11-HLA-DRA
Genes (7): BTNL2, COL11A2, HLA-DPB1, HLA-DQB1, HLA-DRB1, TNFAIP3, TSBP1

Column: DataSheet1.pdf-19-CTLA-4
Genes (5): CTLA4, IKZF3, IL12RB1, IL12RB2, STAT4

Column: DataSheet1.pdf-21-AKAP11
Genes (5): CCR6, CEP43, CLDN14, IL10, MAPT

Column: DataSheet1.pdf-22-Gene
Genes (17): ABCB4, ARID3A, CCR5, CCR6, CHRM3, CLEC16A, CTLA4, FCRL3, GTF2I, IL12A, PTPN22, RUNX3, SH2B3, SOCS1, SPIB, TNFSF15, VDR

Column: DataSheet1.pdf-23-CCR6
Genes (21): CCR6, CD80, CYP2D6, CYP2E1, DLG5, GSDMB, IKZF3, IL12A, IL12RB2, IL23R, MBL2, NFKB1, NOS3, NR1I2, POU2AF1, PTPN22, SLC22A4, SLC22A5, SMKR1, STAT4, TNFRSF1A

Column: DataSheet1.pdf-24-PXR
Genes (5): CLEC16A, ITGAV, RBFOX1, SLC4A2, SOCS1

Column: DataSheet1.pdf-25-SOCS1
Genes (12): ABCB11, C1orf94, CLEC16A, MYBPC2, PRM1, PRM3, SOCS1, SPIB, TLR4, TNFSF4, TNP2, TRAF1

Column: DataSheet1.pdf-26-RUNX3
Genes (30): ABCB11, CCDC6, CCR6, CD244, CREM, ELF1, GCKR, GPR65, HELZ2, ICOSLG, IL12B, IL12RB2, IL27, JAK2, LACC1, MTMR3, NKX2-3, PLCL1, PRDX5, REL, STAT3, TBC1D1, TNFRSF6B, TNFSF15, TNFSF18, UBE2D1, VAMP3, YDJC, ZMIZ1, ZNF365

Column: DataSheet1.pdf-27-MIR1284
Genes (21): ALLC, BBS9, C4B_2, CACUL1, CCR6, CDH13, COL11A2, IQCK, KLRF2, KRTAP21-3, MANBA, MIPOL1, NFKB1, POLR2G, RBM47, SH2B3, SNX19, TBC1D19, TRAF2, TRAM1L1, WWC1

Column: DataSheet1.pdf-48-Unnamed_10
Genes (9): AKAP11, CCR6, CTLA4, IKZF3, IL12RB2, MAPT, STAT4, TNF, VDR
